Paper: PMC10323080
Gene lists read by software from the paper's tables and supplementary files (Rummagene). Names were converted to human gene symbols, whatever the organism studied; row order is not kept.

Column: CAS-114-2835-s003.docx-5-gene_name
Caption: then stained with DAPI. The sequences of the Cy3‐labeled circABCA13 are listed in Table **S1**  Tables S1–S6  Click here for additional data file
Genes (532): ENDOG ABO BCL7C RPS9 ADGRL1 BCL3 ARHGEF19 MZT2A KCNN4 DHX37 B4GALNT4 GDF15 SESN3 UNC5B SH3BP1 IGFBP5 EGR1 MAFK ANG ZNF618 UQCC3 HS6ST1 ISG15 SDR39U1 SAPCD2 RPS15 TMEM129 EFNB1 SH3BP5 LRFN1 GRID2IP TRAPPC5 CRIP2 MDK FBXO27 PABPN1 CHLSN TCOF1 S100A4 ZFTRAF1 EVPL FAM193B SLPI RPL30 UQCC5 RARG VIT CCDC124 FGFR3 TCEA2 SPRN CYTH1 CDR2L NCBP2AS2 NDUFS6 ANO1 THOC6 CIB3 PPIB KRT81 ZNF768 PATZ1 HSPA1B KCNJ12 JADE2 MMP14 HES7 NDUFAF8 USP19 MRPL52 LONRF1 ARVCF KIFC1 KIF1C ISG20 TRIB2 ITPA MAN2A2 RECQL4 EMC6 SDC1 DHRS3 ANKRD13D CKAP4 SRXN1 CARD9 ZNF783 MIIP CTAG2 PADI2 EFCAB8 IL17D MRPS26 DOK1 KDM5C PGP CMTM8 PADI3 STK32C SREBF2 RAB7B EVI5L NTHL1 FAM20C MAF1 WSCD1 XPC SYT8 PLXDC2 CCDC57 NAB2 SHANK3 ZNF446 SNTA1 TMEM205 NPIPB9 SEMA3F SOX12 PPP2R2B THOC3 C1orf122 SYDE1 TAF1C MROH6 SPPL2B EEF1D HNRNPA0 HIVEP3 NME4 PAX7 S100A6 RANBP1 LY6K FIS1 BBLN ZNF74 SNAPC4 SLC34A3 KLC1 FTCD L3MBTL1 GGN STMN3 GPR27 OASL S1PR5 PUS1 SCARA3 SDCCAG8 PILRB FBXL14 KRT17 UQCRQ IFT122 PCDHAC2 DPP7 S100A14 COL4A6 PYCR1 CROCC IGFBP6 SNCG SYNE4 SAMD5 TMEM160 SLC2A4RG GABBR1 OLFM2 ZNF511 CELSR2 PALM SZT2 PCK2 ADRA2C PIN1 SSH3 NIPAL4 RNF40 KLF13 CCDC12 HAGHL COPS9 GADD45GIP1 TCF15 TEAD2 SVEP1 GET4 PAGR1 SEMA6B PRRX2 ENKD1 PLXNA2 PACSIN3 TTYH3 NGFR CHAD SLX9 NRARP COL18A1 AMH BBC3 NUDT8 NEK8 ZNF256 MPRIP PCSK9 PSRC1 JAG2 DLG5 ZSCAN29 RNF26 EPB41L1 RPL37A RAI1 UBE2S SCART1 FLYWCH2 CHCHD10 SRF SRC KCTD15 TNRC18 TPRN REXO4 LAGE3 ERFE KCNQ2 PPOX CDH23 SRSF9 KREMEN2 CCDC86 DEF6 ENGASE DCXR GTPBP6 LZTS2 POLG TFAP4 SLC33A2 POU5F1B HMG20B RGS12 C2orf72 LDB1 HOOK2 PROB1 OXLD1 MTSS2 MMP28 CACTIN MNX1 TOMM7 WNT8B FBXL19 TKT EN2 MRPL12 SNRPG TRMT112 ESPL1 CRACDL UBTF MYRF SCFD2 FADD MARVELD3 S100A2 PRR14 AJM1 NAPRT SCNN1A MVD TUBB3 RHBDD3 RPL8 SLC2A8 ANKRD11 NOP9 MIB2 EYA2 UQCC4 BAIAP2L2 PODXL2 ZSWIM9 TROAP ERF RRS1 RHBDL1 PCF11 SUSD2 ADPRS ASS1 EHBP1L1 PGS1 ICOSLG ARHGEF4 ALDOA PALD1 INSIG1 DVL1 SURF6 LEMD2 SOX2 ZNF251 STUB1 FBXO31 GPX1 GNG5 ARL17A KAZN TBX1 RRP1 ZC3H7B IFT43 RNF207 CFAP263 ETFB UNKL KIAA0930 KSR1 SELENOH DPM3 REX1BD SUN2 D2HGDH ZIC5 NPM3 TUSC1 DOC2A RCCD1 PDF IFT140 TCF7L1 HACL2 ONECUT3 MUTYH ZNF362 FASN KCNK12 DCST2 STK11 SMOX FZD1 CPNE7 SLC16A3 RPL38 ZNF469 JUNB CAPN15 DNPH1 GPSM1 CCDC85B LAMTOR4 CLCN6 BICDL2 LENG8 COX5B NUDT3 PAN2 RAB20 NECTIN1 DDIT4 BCAS3 TSLIG3C SART1 ACAP1 BCL2L12 CENPF TWIST2 GPR161 TIMM10 ALKBH4 NFASC ALDH16A1 AXIN1 TMIE NYNRIN KRT4 CHCHD6 CEP250 CHD3 NPIPA7 PAQR6 BIN1 MDFI PIKFYVE SLC7A2 NOMO3 TSEN54 PTPRZ1 H3C2 CEL TSKU SOX21 ATXN7L2 UHRF1 RNF44 CEBPA SYT11 ZNF577 DOK7 KREMEN1 SEMA4G PHRF1 SEMA4C HDGFL2 NDUFV1 POLR3E H1-10 CCDC85C FIBCD1 ARHGEF16 PRDM11 PIF1 MTA1 WDR18 HR ALKBH7 RPS28 DHCR24 PPP1R9B VARS2 DNMT3A LSM7 FUS MID1IP1 ARHGAP23 MT-ATP8 SLC2A3 IRF2BP1 SALL1 CCDC102A TBL1X HEXIM1 TYSND1 PFAS ZIC2 OGFR CNOT12 PLEKHO2 CCDC8 AFMID DLK2 RABEP2 PRDX5 NDUFA2 SLC1A6 GIMAP2 PKD1 SS18L1 HOMER3 TIPE1 PDK3 DUSP9 ADRM1 ACAP3 KIF20A LMNB2 HOXA10 ARHGEF40 NOXA1 ATP6V0C ROMO1 SMOC2 MTMR14 THRA CAPG MEGF6 NAPSA IFITM10 SGSM2 GLUL NR2C2AP CNTROB SREBF1 TRIP10 TMEM184A MATK NT5C EPPK1 PHLDB1 CAPS PIDD1 ZDHHC8 CYC1 NLGN2 STKLD1 SYNGR1 DMBX1 SMAD6 IGFBP2 FBXL16 UBALD1 GGT6 CMTM3 PSMG4 INCENP RPS23 KRT5 PPP1R12C MLLT6 SNN XRCC3 HEXD NDE1 ST6GALNAC2 UBE2L6 MACROH2A2 ABCD4 ANKRD35 RNASET2 ISOC2 KRI1 SCD NOP53 RPL41 PHGDH RPS16 ENDOV GIGYF1 CITED4 RPS27 GPS2 PRSS12 MRPL46 GPHRA HSPA1A LRP4 RHOF THAP11 ECI1
